Source: Rummagene, which extracts columns of genes from supplementary tables. Genes are given as human symbols even where the study used another organism, and not in the table's order.

Genes (9): CD33 TNFRSF8 EGFR TNFRSF17 CD19 TF CD22 ERBB2 CD79B
Column: 41392_2022_Article_947.nxml--Target_antigens
Caption: ADCs are currently under clinical development, and as of December 2021, a total of 1**4**  Summary of antibody–drug conjugates approved for market worldwide for clinical use, as of December 2021CD33CD30CD22CD79BBCMACD19HER2Nectin-4Trop-2EGFRTF

Paper: PMC8941077
